Source: Rummagene, which extracts columns of genes from supplementary tables. Genes are given as human symbols even where the study used another organism, and not in the table's order.

Genes (9): CRABP2, RLBP1, RBP1, RBP4, RBP5, RBP7, RBP2, CRABP1, RBP3
Column: cancers-17-03706.nxml-Table_1-Gene_Symbol; cancers-17-03706.nxml-Table_1-Ensembl

Paper: PMC12651014
